Paper: PMC10338859
Source: Rummagene, which extracts columns of genes from supplementary tables. Genes are given as human symbols even where the study used another organism, and not in the table's order.

Column: LSA-2022-01824_TableS1.xlsx-Sheet1-Ensembl
Genes (528): KAZN, RBM33, DOCK3, HDAC4, SPTBN1, ASCC3, AGO2, PSIP1, AFDN, SETD5, TBC1D22A, SAFB2, PPP2R2A, MBD5, CHD7, LARP4B, UGGT2, RAD51B, CENPP, KCNQ5, KIF1B, MICAL3, AGAP1, AGPAT4, KAT6A, DDX39B, DHFR, EXOC6B, EPHA6, EFNA5, ATXN1, MTA1, SUPT3H, DOT1L, WWOX, CREB5, PRKCA, HELLS, ASAP1, RFC1, FOCAD, PDE10A, BRD4, DENND1A, SHC2, HNRNPR, MACF1, ATAD5, CENPF, NFIB, AUTS2, RPL13A, EEF1D, BAZ1B, FANCA, HNRNPA2B1, CENPE, TOP1, CKAP5, CCDC88A, LARGE1, CCDC57, UBR4, MCM4, CMSS1, PHIP, SMG1, NONO, EPB41L2, SFPQ, ATAD2, FAM193B, LUC7L2, SUPT16H, TAF15, RPTOR, PARD3, WDR27, LRBA, PRDM16, ASH1L, EIF4G3, DIDO1, LENG8, PCLO, REV3L, CEP350, PIEZO1, DACH1, ACBD6, MAGI3, NCOR2, CCAR1, DLG1, SENP6, RIF1, TNKS, EIF4A2, USP34, NAP1L1, HTT, MYCBP2, FUBP1, TNRC6A, TULP4, ZNF638, DENND5A, RFC3, DAZAP1, CSPP1, PCSK6, AFF3, MAGI1, SMYD3, AAMDC, ACTN4, SRPK1, FMNL2, SRRM1, MDN1, VTI1A, ADK, MYH9, RANBP17, PHKB, TSHZ2, ZNF292, CAMTA1, ENO1, SCLT1, ANKLE2, KMT2C, MYO9B, NR6A1, THOP1, MMS22L, PCNT, NUP205, PIBF1, REXO1, RABGAP1L, GOLGA4, NCAPD3, EIF5B, HNRNPU, COA1, PKN2, ZFAND3, NUFIP2, PRC1, SACS, ZFHX3, ANKRD11, SKI, VAV2, ITGB3BP, CAPN15, CTIF, SEPTIN2, DOP1A, CLASP2, HM13, RANBP2, HNRNPD, SIK3, MYH10, TMEM107, DYNC1H1, TSC2, SH3RF3, ZNF644, SMC4, PNISR, SMARCC1, BRD9, DNMT1, CCSER1, CHD1, GIGYF2, GTF3C1, CACNA2D3, CNTLN, SH3PXD2A, LRP1B, SMARCA5, PTPRG, U2SURP, MACROD2, DNM1, SNRNP200, DEK, GPC6, ANKRD17, SLC44A5, PBX1, MAPK8IP3, WDR26, PDE4D, MYBL2, KDM4B, WDR33, PARP1, AGAP3, IQGAP3, CHD8, DDX17, TCF20, RBM39, BACH1, METTL15, OGA, SF3B3, LMBR1, AP3D1, NSRP1, FTO, ADGRL3, UBE2E2, ZEB1, DDX46, TRIP12, TTLL5, RABEP1, CHLSN, TBCD, PRKG1, CSDE1, NSD2, JUN, MCM3, ATRX, SCAPER, MTOR, RBM20, SFMBT2, EVI5, SCAF8, CADM1, SEC16A, WAC, E2F3, EP400, TASOR2, XRCC5, COL4A5, GPC5, PAM, GNGT1, POLA1, TASOR, LRRTM4, ANKS1A, ZCCHC7, EXT1, DNAAF5, ERC1, PHF3, ASPM, HIP1, ARID4B, BRCA1, RSF1, NXN, MIPOL1, NF1, GOLGB1, AP3B1, XRCC2, TAF1D, PRKCZ, DTL, PUM1, MTR, R3HDM2, PRRC2C, NOP58, FHIT, CASP8AP2, NASP, PTBP1, UBN2, PCM1, RORA, TRIO, ZRANB3, IMMP2L, PRKCE, ENAH, ROBO2, GMDS, PUM2, EHBP1, SPC24, TRAPPC12, CSNK1G2, PYGL, UBE2K, SETD1A, CUX1, IRS4, NUCKS1, TNRC18, MAP4K4, SSH2, KANSL1, DYNC2H1, MED13L, BAHCC1, ST6GALNAC3, POLE, TRPS1, BCOR, GSE1, POLQ, TIAM1, BPTF, RSRP1, CLEC16A, MAZ, PARD3B, GAK, CEP295, JMJD1C, NRXN3, CBX6, ZZZ3, HOXA3, RBM15, SLIT2, ALMS1, AFG2A, HS2ST1, MLLT3, TFDP1, CHD2, SDK1, BRIP1, TTC28, ABL2, LUC7L3, PSD3, CRTC1, SERBP1, EMSY, MED13, FANCI, KTN1, PPP6R2, HNRNPC, HDAC8, THRAP3, CLTC, WNK2, NFAT5, USP9X, HDLBP, SRSF11, ARID1B, EZH2, LRPPRC, PRKN, PEAK1, NFIA, PLCB1, MACROD1, GPHN, ANKHD1-EIF4EBP3, SPIDR, NOP56, RBM25, EXOC4, SRSF1, DIAPH2, SMC1A, SMARCA4, NAA15, DIP2C, NEFM, TNRC6B, IGF2R, VCAN, ANKRD30BL, ATXN2, PTK2, TBC1D5, SAFB, PPP6R3, UBE3C, APLP2, MARK4, FOXP2, BBX, EHMT1, VPS13A, MON2, PNN, WDR90, DFFA, ACLY, NKTR, SLC38A1, PCDH7, N4BP2L2, LRRFIP1, SRPK2, SNX29, BIRC6, POU2F1, CTBP1, SCMH1, IPO9, TRAPPC9, MAP2K2, ADGRB3, RPS24, ZBTB10, RERE, THOC2, NIPBL, PRH1, CACNA1H, ITFG1, MAD1L1, CDH12, JARID2, EIF3A, ARIH1, PCNX1, KDM2A, PLEC, CHD9, MIB1, MRTFA, NLGN1, MNAT1, DIAPH3, RYR2, AMOT, STAG2, ERC2, RRP1B, CACNA1C, MKI67, AKAP13, RNF213, RBM26, MSI2, POLR1A, PCNX2, SBF2, ANK2, UPF1, NUCLEOLIN, U2AF2, TOP2A, RREB1, XKR6, DTNA, TPTEP2-CSNK1E, CDK12, CEP128, PRPF8, UBR5, IARS1, IPO5, MAP4, PCDH9, XPO1, CTBP2, TPR, KDM4C, LONP1, DST, DNAH14, CMIP, PUM3, PTPRF, EEFSEC, NDUFA10, BCAS3, HSP90B1, TCERG1, PHF21B, MYO9A, BRAF, FOXP1, RABL6, VPS13B, CHAF1A, RPS6KA5, SND1, HNRNPH1, QKI, TAOK1, KMT2A, RPL37A, TBC1D32, APP, RBFOX2, BDP1, SPEN, SLC30A9, SIPA1L3, PTBP2, EIF4A1, AKT3, GNAS, FAF1, BABAM2, PRDM2, ZRANB2, KIAA1328, IGF1R, SETD2, PRKDC, RAI1, TLE4, SGTA, KLC1, ROBO1, ACACA, RBM6, RPL7A, EYA4, IGF2BP1, CAMKMT, KLHDC4, CDC42BPA

Column: LSA-2022-01824_TableS1.xlsx-Sheet1-Gene_symbol
Genes (528): NR6A1, RSF1, AFDN, MAGI1, HS2ST1, MKI67, LRBA, TMEM107, TRAPPC12, RRP1B, EIF4A2, NUP205, XKR6, TOP1, EHMT1, FANCA, MTA1, TSHZ2, SCLT1, RBM15, DENND5A, GIGYF2, PARD3, EVI5, CDH12, USP9X, AGAP1, MACF1, RFC1, KIAA1328, XRCC2, DOT1L, ENO1, PKN2, KMT2C, ACACA, XRCC5, BACH1, WDR27, CENPF, DYNC1H1, EXOC6B, DLG1, ADK, SUPT16H, NLGN1, ZBTB10, MDN1, BCOR, CTBP1, GNAS, HIP1, MIB1, MACROD1, PTPRG, NOP56, PNISR, PTK2, MYO9B, NRXN3, DTNA, CEP295, HNRNPA2B1, ANKS1A, MMS22L, EPB41L2, PNN, VAV2, MCM4, MAP4K4, ANKRD11, SNRNP200, SH3RF3, NSD2, HDAC4, BRCA1, PBX1, WDR33, PCNX1, ARID1B, CADM1, KIF1B, APP, FAM193B, ARIH1, CMSS1, ASCC3, NSRP1, SEC16A, ERC2, CAPN15, DDX46, MAPK8IP3, ALMS1, DDX17, KLHDC4, ATXN2, ADGRL3, KANSL1, HNRNPU, NAP1L1, LENG8, BRIP1, CKAP5, JARID2, CLEC16A, XPO1, ABL2, AGO2, PLEC, CHD1, EXT1, PCLO, DNAH14, FOXP2, ZRANB2, NFAT5, EYA4, NUCKS1, CHD8, FUBP1, ERC1, BRD4, PAM, KMT2A, DNM1, GOLGA4, PIEZO1, SMARCA4, SLIT2, RNF213, CSNK1G2, PARP1, RBM39, FANCI, VTI1A, BDP1, HNRNPR, CACNA1C, CCDC57, PHKB, NEFM, TAF1D, SF3B3, AFG2A, UBR5, SRSF11, PTBP2, ZNF638, BABAM2, SLC44A5, AAMDC, IQGAP3, MON2, CENPP, RFC3, PRH1, MYH9, FTO, ZNF292, EEFSEC, CHAF1A, RANBP2, U2SURP, VPS13A, RBM6, CENPE, CDC42BPA, ASH1L, NONO, THOP1, ASAP1, DNAAF5, ITFG1, REV3L, LARGE1, SETD1A, SH3PXD2A, SKI, NAA15, LRRFIP1, AGAP3, CSDE1, SHC2, FOXP1, SPC24, PLCB1, SMG1, PRRC2C, PARD3B, POLR1A, CBX6, RIF1, SND1, KCNQ5, PRKN, CREB5, ZFAND3, NDUFA10, SFPQ, TASOR2, CSPP1, KDM4B, DIAPH2, ACTN4, AP3D1, PHIP, LRP1B, PEAK1, IPO9, RABL6, MAGI3, NUFIP2, CUX1, NXN, AMOT, STAG2, RAD51B, SRSF1, TAOK1, UGGT2, TTLL5, IRS4, LARP4B, ADGRB3, EP400, PRDM16, POLQ, DYNC2H1, PTPRF, PUM1, LRRTM4, ROBO2, POLA1, TNRC6B, FMNL2, USP34, WDR90, TBC1D32, ENAH, PPP6R3, KTN1, WDR26, RSRP1, CCSER1, PRKDC, JUN, DIAPH3, NFIB, DTL, CHD7, BRD9, CAMTA1, GMDS, SCAPER, PHF21B, PRPF8, TOP2A, FAF1, ATRX, GSE1, DOP1A, BAHCC1, MBD5, PCM1, LMBR1, ATAD2, GOLGB1, MED13, KAT6A, MAP4, RABEP1, ANKHD1-EIF4EBP3, SETD2, CRTC1, ZFHX3, CHD2, MAZ, CASP8AP2, CLTC, HNRNPH1, IPO5, NCOR2, HM13, CMIP, SLC38A1, EPHA6, IGF1R, SLC30A9, PUM3, UBN2, MT-ATP6, HELLS, KLC1, SNX29, SMYD3, COA1, PRDM2, TAF15, POLE, ACLY, SIPA1L3, CCDC88A, CTBP2, TASOR, CDK12, TRPS1, R3HDM2, BPTF, DOCK3, RANBP17, DNMT1, UPF1, DENND1A, EFNA5, RREB1, NCAPD3, ANKRD17, LRPPRC, SRPK2, EHBP1, SAFB, HSP90B1, TNKS, TBC1D5, PDE4D, U2AF2, SUPT3H, IMMP2L, TRIO, JMJD1C, WWOX, MCM3, LUC7L2, CTIF, LUC7L3, RBM20, LONP1, TBCD, PDE10A, MYH10, ACBD6, TRAPPC9, SMARCA5, DST, CAMKMT, DACH1, COL4A5, THRAP3, SFMBT2, SEPTIN2, AP3B1, RYR2, VCAN, SCMH1, AKAP13, RORA, MED13L, E2F3, RABGAP1L, KAZN, NIPBL, GNGT1, PSD3, WNK2, MRTFA, BBX, PCSK6, EXOC4, GAK, EMSY, GPC5, PPP2R2A, SPTBN1, CCAR1, ARID4B, EIF4A1, EZH2, PPP6R2, DDX39B, ASPM, ITGB3BP, MICAL3, SSH2, HTT, NOP58, TRIP12, BAZ1B, TCERG1, VPS13B, IGF2R, PRKCZ, SBF2, WAC, CHLSN, DHFR, HDLBP, DAZAP1, CNTLN, SRPK1, GPHN, RBM26, IARS1, DFFA, QKI, PRKG1, TNRC6A, GPC6, RPS24, ROBO1, IGF2BP1, PRKCE, NUCLEOLIN, N4BP2L2, FOCAD, SAFB2, MNAT1, SRRM1, EEF1D, SENP6, RPS6KA5, TBC1D22A, ZZZ3, CHD9, PIBF1, RPL13A, RBM25, PHF3, REXO1, CACNA2D3, SERBP1, EIF3A, MYO9A, DEK, BCAS3, MYCBP2, OGA, ST6GALNAC3, HNRNPD, SCAF8, ZNF644, MAD1L1, PCNX2, MSI2, TFDP1, MIPOL1, SMARCC1, MACROD2, TLE4, POU2F1, PTBP1, MLLT3, HOXA3, NKTR, ANKRD30BL, HDAC8, METTL15, CACNA1H, GTF3C1, DIP2C, TTC28, PYGL, TCF20, SPEN, TIAM1, PRKCA, RAI1, SMC4, TULP4, RPL37A, SPIDR, PCDH9, DIDO1, AGPAT4, PCDH7, SGTA, SETD5, UBE2K, TPR, RPTOR, PCNT, NFIA, MTOR, TNRC18, BRAF, RERE, CLASP2, MYBL2, ANKLE2, APLP2, AKT3, FHIT, AUTS2, NF1, NASP, RBFOX2, UBE3C, THOC2, HNRNPC, RBM33, MTR, CEP350, ATAD5, ANK2, SMC1A, KDM4C, BIRC6, CEP128, EIF4G3, TSC2, KDM2A, PRC1, MAP2K2, ZEB1, AFF3, PSIP1, SACS, PUM2, ZRANB3, UBR4, UBE2E2, ZCCHC7, MARK4, ATXN1, SIK3, EIF5B, RPL7A, SDK1
